Paper: PMC9249770
Source: Rummagene, which extracts columns of genes from supplementary tables. Genes are given as human symbols even where the study used another organism, and not in the table's order.

Column: 41598_2022_Article_14751.nxml--Gene
Caption: promote the polarization of macrophage in STAD and LGG tumors (Fig. S5 and Table **2**)  The correlations between TIMP1 expression and immune marker sets in GEPIATumorRCD8 + T cellCD8BT cell (general)CD3DCD3EB cellCD79AMonocyteCD86TAMCD68IL10M1 MacrophageINOS(NOS2)IRF5M2 MacrophageMS4A4AVSIG4
Genes (7): LOXL1, ISG20, FCGR2B, TIMP1, TSPAN4, UPP1, ITGA5

Column: 41598_2022_Article_14751.nxml--Description
Genes (11): CD86, IRF5, VSIG4, CD79A, CD3E, CD3D, IL10, CD68, MS4A4A, CD8B, STIM1

Column: 41598_2022_14751_MOESM12_ESM.xlsx-all-signature
Caption: immune markers in GBM and HNSC were significantly correlated with TIMP1 expression, respectively (Table **S4**)  Supplementary Table S4
Genes (56): IRF5, CSF1R, TBX21, CD68, PTGS2, CD86, NOS2, CTLA4, HLA-DQB1, CD79A, HLA-DRA, HAVCR2, KIR2DL3, HLA-DPB1, STAT1, IL13, CEACAM8, VSIG4, TNF, STAT3, STAT4, CD8B, KIR2DL4, CD3E, CD163, CD1C, CD19, ITGAM, CCL2, MS4A4A, HLA-DPA1, KIR2DS4, KIR2DL1, FOXP3, IL10, CCR8, NRP1, IFNG, CD2, IL17A, GATA3, STAT6, CCR7, CD8A, BCL6, GZMB, TGFB1, ITGAX, KIR3DL1, KIR3DL3, KIR3DL2, IL21, STAT5B, CD3D, PDCD1, STAT5A

Column: 41598_2022_14751_MOESM12_ESM.xlsx-table2-signature; 41598_2022_14751_MOESM12_ESM.xlsx-xiushi-S
Caption: immune markers in GBM and HNSC were significantly correlated with TIMP1 expression, respectively (Table **S4**)  Supplementary Table S4
Genes (42): HLA-DRA, IL10, CD163, CD68, IL21, STAT3, STAT1, KIR3DL2, KIR2DL3, STAT5B, GZMB, STAT5A, CD3D, HLA-DPB1, GATA3, CCL2, VSIG4, IRF5, CCR8, STAT4, KIR2DS4, KIR3DL1, FOXP3, IL13, HLA-DPA1, MS4A4A, CD3E, CD79A, CD19, KIR2DL4, IL17A, CD8A, CTLA4, CD86, HLA-DQB1, CCR7, KIR2DL1, CD2, CD8B, STAT6, KIR3DL3, BCL6

Column: 41598_2022_14751_MOESM12_ESM.xlsx-final-Signature
Caption: immune markers in GBM and HNSC were significantly correlated with TIMP1 expression, respectively (Table **S4**)  Supplementary Table S4
Genes (43): CD68, IL13, STAT3, CD86, KIR2DL4, CD8B, KIR2DL3, VSIG4, IRF5, FOXP3, HLA-DRA, BCL6, CD3D, CTLA4, KIR3DL3, STAT6, KIR3DL2, HLA-DPB1, CD163, CCR7, CD79A, IL21, KIR2DS4, MS4A4A, GATA3, LAG3, STAT4, STAT5A, CD2, CD3E, CD8A, STAT5B, CCL2, CD19, IL10, STAT1, CCR8, IL17A, HLA-DQB1, HLA-DPA1, GZMB, KIR2DL1, KIR3DL1
